Paper: PMC12819441 (part 5 of 9)
Gene lists read by software from the paper's tables and supplementary files (Rummagene). Names were converted to human gene symbols, whatever the organism studied; row order is not kept.

Column: 10238_2025_1985_MOESM1_ESM.xlsx-table_S31-Unnamed_1
Genes (435): ABCA5, ABCF3, ACP2, ACSM1, ACTR8, ADD3, ADISSP, ADORA2A, AGAP4, AKAP7, AKR1A1, AKTIP, ALMS1, ANAPC1, ANKK1, ANKRD42, AOC1, AOPEP, AP1AR, ARAP2, ARVCF, ASB7, ATAD3A, ATP13A1, ATP6V1D, B3GALT6, B3GAT1, BACE2, BCAS3, BCAT1, BLK, BLTP3B, BRWD1, BTNL9, BUD31, C16orf95, C1orf226, C20orf204, C4A, C8orf76, C9orf78, CABIN1, CABP5, CACHD1, CACYBP, CASS4, CC2D2B, CCDC12, CCDC125, CCDC126, CCDC17, CCDC170, CCDC40, CCDC9B, CCNY, CCS, CCT8, CD300LD, CDC50A, CDIP1, CDK10, CEP170, CFAP410, CHST15, CIAO1, CKAP2, CLDN15, CLIC5, CNOT6, COMMD6, COQ4, COX6B2, CREG1, CREM, CRIP2, CRIPT, CSTA, CTC1, CTNS, CTSF, CTSS, CUL2, CXXC5, CYP2S1, DBN1, DCAF16, DDI2, DDRGK1, DENND4A, DHX32, DHX35, DNAH17, DNAJC10, DPAGT1, DPP3, DSTN, DUSP16, DUT, ECM1, EIF4E3, EIF6, EMC10, ENDOD1, EPDR1, EPHB3, EPHB4, EPM2A, ESS2, EVI2B, EXO5, F5, FADD, FAM117B, FAM167A, FAM234A, FAM53A, FAM89B, FCER1A, FHIP1A, FIS1, FLVCR1, FN3KRP, FNDC10, FNIP1, FXYD7, GALNS, GANAB, GAPT, GDPD3, GIMAP1, GIMAP2, GLCE, GLI1, GLOD4, GM2A, GMPPB, GNAI2, GNG5, GPANK1, GPD2, GPR171, GPR83, GPR84, GPX4, GRAMD1A, GRIK4, GSDMD, H4C8, HAUS4, HDHD2, HDLBP, HERPUD2, HLA-DPB1, HNRNPA1L2, HOOK1, HOXB2, HOXB3, HOXB4, HPN, HRH4, HSPD1, HYAL3, HYCC1, ID1, IFFO1, IFT52, IFT88, IGHMBP2, IL17RE, INO80E, INTS10, ISG20L2, ISL2, ITIH4, ITPR1, ITPRIPL1, JAZF1, KBTBD11, KCNAB2, KCNE3, KIAA0753, KIAA0825, KLHL20, KMT5A, KPNA1, KRT72, KRT73, LARS1, LAX1, LINS1, LMAN2, LMF1, LRFN4, LRRN1, LYNX1, LYRM7, LYSMD1, LYSMD4, LZTFL1, MADD, MAFF, MAN2C1, MAP2K1, MAP2K6, MAP3K11, MAP3K7CL, MAPK3, MARVELD1, MAST2, MATN1, MCM5, MED17, MEIKIN, METTL26, MGAT3, MIMS1, MLLT10, MON1B, MROH8, MRPL20, MRPL21, MRPS21, MRS2, MSL2, MST1R, MUSTN1, MYH7B, MYO1F, NAA30, NBEAL2, NCOA3, NEK1, NFATC3, NFE2L1, NOP56, NPIPB2, NR1H3, OR10AD1, OVGP1, P2RX5, PABPC1L, PABPC4, PARVB, PDE6D, PDZK1IP1, PEBP1, PER1, PGAP6, PGM2L1, PIEZO1, PIK3R3, PILRB, PLA2G4C, PLAGL1, PLD3, PLIN2, PNMA8A, PNMA8B, PNP, PPHLN1, PPP2R5C, PPP4R1, PRDM15, PRKRIP1, PRMT6, PRPF6, PRPSAP1, PUSL1, PXYLP1, RAB3IP, RAB5A, RALGAPA2, RANGAP1, RAPGEF6, RASSF1, RBL2, RBM23, RBM6, RCE1, RDM1, REEP5, RFX5, RGPD8, RHBDL1, RHCE, RIOX2, RMDN3, RNF167, RPAP1, RPF1, RPL13, RPRD2, RSU1, RWDD2B, SACK1D, SAMM50, SCAP, SCAPER, SCN1B, SDCCAG8, SELENOO, SEPTIN4, SERPINH1, SETD2, SGCA, SHPK, SIRPG, SKP1, SLC12A1, SLC12A7, SLC20A2, SLC39A13, SLPI, SMARCD1, SMIM19, SNRPC, SNUPN, SNX18, SNX7, SOAT1, SP140, SPSB1, SQSTM1, SRGAP3, SRP19, SS18L1, SSH1, SSU72, ST3GAL3, ST3GAL4, STAB2, STAG3, STPG4, STX1A, SUMF1, SUPV3L1, SUSD2, TAF1A, TAF9, TAX1BP3, TCAF1, TCEA2, TCEA3, TCP10L, TEAD3, TESK2, TET3, THADA, TIPIN, TJAP1, TMEM126B, TMEM14B, TMEM161A, TMEM167B, TMEM176A, TMEM176B, TMEM50B, TMEM8B, TMIE, TMOD3, TNFRSF18, TNFRSF4, TNIP3, TNNI3K, TOR1B, TOX4, TPGS2, TPM1, TPPP, TRABD, TRAF3IP2, TRAPPC9, TRIM38, TRIM4, TRIM5, TRIT1, TRPC4AP, TRPV5, TSPAN15, TTC4, TUBB2B, TXN, TXNDC17, TYK2, UACA, UBA7, UBALD2, UBE2O, UBOX5, UBR4, UFSP1, UQCC1, UQCR10, UROS, USP8, UTP14C, VAMP2, VCL, VIPR2, VN1R1, VPS33B, WBP4, WDR24, WDR35, WDR36, WDR75, WRAP73, XKR3, XPNPEP1, YPEL3, YWHAB, YWHAH, ZBTB34, ZCCHC4, ZCWPW1, ZDHHC2, ZMAT5, ZNF100, ZNF132, ZNF14, ZNF202, ZNF224, ZNF284, ZNF518B, ZNF525, ZNF605, ZNF71, ZNF74, ZNF763, ZNF793, ZNF80, ZNF84, ZNF891, ZNHIT1, ZSWIM7

Column: 10238_2025_1985_MOESM1_ESM.xlsx-Table_S33-Table_S33_Genetic_loci_of_RA_in_brain_nucleus_accumbens_obtained_by_FUSION_test
Genes (211): AASS, ADAMTS17, ADAMTS2, AFF3, AGPAT2, AQP11, ARGLU1, ARSB, AS3MT, ASF1A, ASL, ATG4C, ATP5PO, ATP6V1E2, B4GALNT4, BAK1, BAZ2B, BLVRA, BORCS7, C17orf67, C2orf15, C4orf33, C6orf163, CACUL1, CALCOCO2, CALML6, CAPN8, CAPRIN2, CARD14, CCDC88B, CCNL1, CCR3, CCS, CD300LB, CD86, CDIPT, CHMP2B, CHMP4B, CHPF2, CLEC16A, CNOT9, COA5, CRCP, CRLS1, CUL1, CUTA, DAXX, DDX20, DHRS11, DNASE1, DOK2, DPP9, DTNB, DUSP18, DYNLT2B, EDEM3, EIF2B2, EIF3C, EMC10, ERAP2, F2RL1, FABP2, FAM76B, FASTKD1, FBXO40, FLII, FYCO1, GAD1, GALC, GDPD3, GFRA2, GGNBP2, GIMAP7, GMPPB, GNAZ, GPR137, GPR146, GPR84, GRK4, GSG1L, GSTM1, HELB, HLA-DMB, HLA-DOA, HLA-DOB, HLA-DQA2, HLA-DQB2, HMBS, HSPD1, IFT38, IL15RA, IL18R1, IMPG2, INO80E, JMJD7, KIAA0930, LGALS9C, LGR6, LIPT1, LNPEP, LRP12, LRPAP1, LRRC25, LRRC75A, LZTFL1, MAGOHB, MAPK3, MCM9, MELTF, MFGE8, MGME1, MITD1, MKKS, MLH1, MLH3, MORN1, MPP2, MTMR12, MYO19, NDUFA3, NDUFA9, NECAP2, NEDD4, NEIL2, NEK9, NLRP1, NME2, NOP56, NPIPA5, NSMF, OTX1, PABPC1L, PAK2, PDCD1LG2, PER3, PIP5K1C, PKD1L3, PLCB3, PPHLN1, PPP6R3, PRKCZ, PSAP, PSMB9, RAB6B, RABGAP1L, RAP1A, RASSF3, RASSF4, RCL1, RCN3, RIOX2, RPS6KL1, RRM1, RWDD2A, RXFP2, SBF2, SCLT1, SDHAF4, SEH1L, SEMA4D, SERINC1, SERPINC1, SKIC8, SLC15A3, SLC19A1, SLC22A1, SLC22A15, SLC26A11, SLC2A9, SLC45A4, SLC51A, SLF2, SMC2, SMCR8, SNTA1, SNUPN, SNX2, SOCS5, SPATA6L, ST3GAL3, STK11IP, SYNGR1, SZT2, TAP2, TARS3, TBX6, TLR4, TM2D3, TM4SF19, TMBIM4, TMTC4, TNFSF15, TRIM3, TSGA10, UBE2E3, UBE2K, USP37, USP8, VIL1, VKORC1, VPS33B, WDR25, WDR45B, WDR91, WIPI2, ZBTB22, ZFAND5, ZFP28, ZNF100, ZNF317, ZNRF1

Column: 10238_2025_1985_MOESM1_ESM.xlsx-Table_S33-Unnamed_1
Genes (213): AASS, ADAMTS17, ADAMTS2, AFF3, AGPAT2, AQP11, ARGLU1, ARSB, AS3MT, ASF1A, ASL, ATG4C, ATP5PO, ATP6V1E2, B4GALNT4, BAK1, BAZ2B, BLVRA, BORCS7, C17orf67, C2orf15, C4orf33, C6orf163, CACUL1, CALCOCO2, CALML6, CAPN8, CAPRIN2, CARD14, CCDC88B, CCNL1, CCR3, CCS, CD300LB, CD86, CDIPT, CHMP2B, CHMP4B, CHPF2, CLEC16A, CNOT9, COA5, CRCP, CRLS1, CUL1, CUTA, CYP2B6, DAXX, DDX20, DHRS11, DNASE1, DOK2, DPP9, DTNB, DUSP18, DYNLT2B, EDEM3, EIF2B2, EIF3C, EMC10, ERAP2, F2RL1, FABP2, FAM76B, FASTKD1, FBXO40, FLII, FYCO1, GAD1, GALC, GDPD3, GFRA2, GGNBP2, GIMAP7, GMPPB, GNAZ, GPR137, GPR146, GPR84, GRK4, GSG1L, GSTM1, HELB, HLA-DMB, HLA-DOA, HLA-DOB, HLA-DQA2, HLA-DQB2, HMBS, HSPD1, ID1, IFT38, IL15RA, IL18R1, IMPG2, INO80E, JMJD7, KIAA0930, LGALS9C, LGR6, LIPT1, LNPEP, LRP12, LRPAP1, LRRC25, LRRC75A, LZTFL1, MAGOHB, MAPK3, MCM9, MELTF, MFGE8, MGME1, MITD1, MKKS, MLH1, MLH3, MORN1, MPP2, MTMR12, MYO19, NDUFA3, NDUFA9, NECAP2, NEDD4, NEIL2, NEK9, NLRP1, NME2, NOP56, NPIPA5, NSMF, OTX1, PABPC1L, PAK2, PDCD1LG2, PER3, PIP5K1C, PKD1L3, PLCB3, PPHLN1, PPP6R3, PRKCZ, PSAP, PSMB9, RAB6B, RABGAP1L, RAP1A, RASSF3, RASSF4, RCL1, RCN3, RIOX2, RPS6KL1, RRM1, RWDD2A, RXFP2, SBF2, SCLT1, SDHAF4, SEH1L, SEMA4D, SERINC1, SERPINC1, SKIC8, SLC15A3, SLC19A1, SLC22A1, SLC22A15, SLC26A11, SLC2A9, SLC45A4, SLC51A, SLF2, SMC2, SMCR8, SNTA1, SNUPN, SNX2, SOCS5, SPATA6L, ST3GAL3, STK11IP, SYNGR1, SZT2, TAP2, TARS3, TBX6, TLR4, TM2D3, TM4SF19, TMBIM4, TMTC4, TNFSF15, TRIM3, TSGA10, UBE2E3, UBE2K, USP37, USP8, VIL1, VKORC1, VPS33B, WDR25, WDR45B, WDR91, WIPI2, ZBTB22, ZFAND5, ZFP28, ZNF100, ZNF317, ZNRF1

Column: 10238_2025_1985_MOESM1_ESM.xlsx-Table_S35-Table_S35_Genetic_loci_of_UWP_in_muscle_skeletal_obtained_by_FUSION_test
Genes (1059): A3GALT2, ABCC1, ABCC5, ABCF3, ABITRAM, ABT1, ACOT1, ACOT7, ACP2, ACP3, ACTR1A, ACTR1B, ACTR8, ADAM12, ADAMTS1, ADCY3, ADD1, ADGRA2, ADGRA3, ADGRB1, ADGRL1, ADK, ADPGK, AFF3, AGER, AGTPBP1, AKAP10, AKR1C1, AKR1C2, ALDH9A1, ALG12, ALG8, ALKBH5, ALOX15B, ALOX5AP, AMH, ANAPC15, ANAPC4, ANGEL2, ANKRA2, ANKRD24, ANKRD42, ANKRD44, ANKRD54, ANPEP, AP1M1, AP3M1, AP4E1, APEH, ARFGAP3, ARHGAP12, ARHGAP26, ARHGAP31, ARHGEF18, ARHGEF19, ARL5B, ARMC2, ARPC3, ARRDC5, ASCC1, ASF1A, ASL, ATF6, ATF6B, ATG12, ATG13, ATL3, ATP10A, ATP5MC1, ATP5MJ, ATP6V0A1, ATP6V0A2, ATP6V0D1, ATP6V1E2, AUTS2, AXIN2, B4GALNT4, B4GALT4, BACE1, BAG4, BAG5, BAG6, BAIAP2, BAIAP2L1, BAIAP3, BCAS4, BCKDHB, BCL7A, BCL7B, BCR, BECN1, BIRC3, BLK, BMAL1, BMPR2, BOLA1, BRI3, BRK1, BTBD6, BTN2A2, BTN3A2, BUD23, BYSL, C16orf86, C19orf33, C1QBP, C1QL3, C1orf226, C1orf50, C1orf74, C2CD2, C2orf92, C5, C8orf76, CABLES1, CABLES2, CACNA1H, CAMKK2, CAMKMT, CAPN1, CAPN8, CAPNS1, CARM1, CASP7, CATSPER2, CBS, CBX1, CC2D1B, CCDC157, CCDC167, CCDC61, CCDC82, CCDC9, CCDC92, CCHCR1, CCNA1, CCNT1, CD151, CDC14A, CDC25B, CDC42BPA, CDC42BPB, CDC42EP1, CDIN1, CDK11B, CDK2AP1, CEACAM19, CEBPA, CELA1, CENPO, CENPV, CENPW, CEP15, CEP170, CEP192, CEP43, CEP57, CEP78, CFAP251, CFAP44, CGREF1, CHD1L, CHD3, CHFR, CHMP4A, CHP1, CHRAC1, CIAO3, CIMAP1B, CIRSR, CKAP2, CKB, CLCN7, CLEC18C, CLPB, CMTM3, CNGA4, CNOT9, CNPY4, CNTROB, COCH, COG4, COG8, COL5A3, COMTD1, COQ8A, CORO2A, COX6B1, COX6B2, COX7A2L, CPLX3, CPVL, CRAT, CRB2, CRCP, CRELD1, CRIP2, CRLF3, CRLS1, CRYGS, CRYZ, CSDC2, CSE1L, CSK, CTC1, CTDNEP1, CTSA, CTSW, CUL9, CUTA, CWC22, CWF19L2, CXXC5, CYB5B, CYB5R1, CYFIP2, CYP21A2, CYP26B1, CYP27A1, CYP2D6, CYTH4, D2HGDH, DAGLA, DARS1, DAXX, DCAF16, DCLK2, DCLRE1C, DCP1A, DCPS, DCXR, DDAH2, DDIAS, DDR1, DDX17, DDX19B, DDX20, DDX31, DDX39B, DDX42, DDX6, DDX60L, DEDD2, DEGS2, DENND1B, DEPDC7, DESI1, DGKA, DGKZ, DHDDS, DHRS11, DHRS12, DHRS4L2, DHX32, DHX34, DHX58, DIRAS1, DISP3, DNAAF11, DNAI7, DNAJC15, DNAJC27, DNAJC4, DNTTIP1, DOCK9, DOK4, DOK6, DOK7, DPY19L3, DPYSL4, DTNB, DVL3, DXO, DYNLT2B, DYRK4, ECH1, ECHDC3, EDC4, EDEM2, EED, EFCAB14, EIF2B1, EIF6, EIPR1, ELK4, ELL, ELMOD3, ELOA, ELOVL4, ELP2, ELP5, EMB, EMID1, EMILIN1, ENDOG, ENTPD6, ENY2, EPHA1, EPHB4, EPHX4, EPS8L2, EPSTI1, ERAL1, ERAP1, ERI2, ERMARD, ERN1, ETFDH, EVI2A, EXO5, EXOSC3, EXOSC6, EZH1, FADD, FADS3, FAHD2B, FAM110C, FAM149B1, FAM161B, FAM167A, FAM209A, FAM216A, FAM228B, FAXDC2, FBXO10, FBXO2, FFAR2, FFAR4, FGD4, FHIP1A, FHL3, FIBP, FLNB, FNBP1, FNDC9, FNIP2, FOLR3, FOXD4L1, FOXN3, FOXQ1, FPGT, FSD1L, FTSJ3, FXYD5, GAB2, GABBR1, GAK, GALC, GALNT1, GANAB, GATC, GBA1, GCDH, GCH1, GCM1, GDF15, GET1, GGA3, GGNBP2, GGT7, GLB1L, GLYCTK, GMCL1, GMEB2, GNA12, GOLGA3, GOLGA8B, GP6, GPD2, GPN3, GPR65, GPR83, GPX7, GRB14, GRINA, GSAP, GSDMB, GTF2A1, GTF2IRD2, GUCY2C, GUF1, GUSB, H2BC11, H2BC12, H2BC5, H3-5, HABP4, HAGHL, HAUS8, HAVCR1, HAVCR2, HCLS1, HEATR3, HEG1, HEY1, HHLA2, HIKESHI, HIP1, HLA-A, HLA-B, HLA-DQA1, HLA-DQA2, HLA-DQB1, HLA-DQB2, HLA-DRB1, HLA-F, HMGCL, HMGN1, HOOK1, HOOK2, HOXB2, HOXB3, HOXB4, HOXB7, HPCAL4, HPD, HS6ST1, HSPB9, HTR6, HTT, HYAL3, IDUA, IFI27L2, IFITM1, IFT52, IFT88, IGFLR1, IKZF3, IL11RA, IL12RB1, IL18R1, ILRUN, IMMP2L, IMPG2, INCA1, INO80C, INTS15, INTS7, INVS, IP6K2, IPO8, IQCB1, IQCN, ITGA6, ITIH4, ITLN2, ITPKA, ITPKB, ITPR2, ITPR3, IVNS1ABP, IWS1, JMY, KANSL2, KAT2B, KBTBD11, KBTBD2, KBTBD3, KCNAB3, KCNB1, KCNG2, KCNMB4, KCTD15, KCTD21, KDM4B, KHK, KHNYN, KIAA0753, KIAA0825, KIF16B, KLC2, KLF9, KLHL35, KLRC1, KMT2B, KNSTRN, KPNA1, KRABD3, KRT79, LACTB2, LAMC1, LAMTOR1, LARS1, LCA5L, LCE5A, LGALS2, LHPP, LIMD2, LIN37, LIN7A, LIX1L, LMF2, LNX2, LPCAT2, LPIN2, LPL, LRPPRC, LRRC25, LRRC37A2, LRRC45, LRRC56, LSM14A, LSM7, LSMEM1, LTBP3, LYPLA2, LYPLAL1, MAFF, MAN1A1, MAN2B1, MAN2C1, MAPK3, MAPKAP1, MAU2, MAX, MCM6, MCM9, MEAF6, MECR, MED21, MEI1, MERTK, METRN, METTL26, METTL4, METTL6, MFNG, MIA2, MICAL1, MICALL2, MLLT10, MMEL1, MMP24, MOG, MPI, MRPL15, MRPL21, MRPL42, MRPL50, MRPS7, MSH5, MSL1, MSRA, MTFP1, MTIF3, MTMR4, MTMR7, MTRFR, MUSTN1, MVP, MYCL, MYL5, MYL6, MYLK4, MYO19, MYO1D, MYO1G, MYO9B, MYOM1, NAA30, NAGA, NAPB, NAPRT, NAXE, NCOA1, NCOA3, NDE1, NDST1, NDST2, NDUFC2, NDUFS2, NEBL, NELFE, NEU3, NFATC3, NFE2L1, NIFK, NKD1, NMB, NOL8, NOL9, NOP53, NOTCH4, NPLOC4, NR2F6, NRBP2, NRDE2, NRF1, NSMAF, NSUN7, NTN5, NUCB2, NUDT7, NUP107, NUP214, NUP85, NUP88, NUPR2, NUTM2B, NUTM2E, NVL, OAS1, OAS3, OLFM4, OMA1, ORC3, ORMDL3, OSBPL8, OSTF1, PACS1, PACSIN2, PAM16, PAQR6, PARL, PARP10, PARP8, PATL2, PCED1A, PCGF5, PCMTD1, PCYOX1L, PDCD5, PDE6D, PDF, PDPR, PDS5A, PDXDC1, PEMT, PER1, PFN2, PGAP3, PHACTR4, PHF19, PICALM, PICK1, PIDD1, PIERCE2, PIEZO1, PIGB, PIGN, PIGP, PIGQ, PIK3C3, PIP5K1C, PIP5KL1, PITHD1, PKD1L3, PKD2, PKP2, PLA2G15, PLA2G6, PLAAT3, PLB1, PLCL1, PLEKHA1, PLEKHA2, PLEKHA6, PLEKHD1, PLEKHF2, PLEKHG5, PLEKHH2, PLEKHM1, PLPBP, PLPPR2, PLXDC1, PLXNA1, PML, PMM1, PNMA8A, PNMA8B, PNMT, PNPLA2, PNPO, POC5, POLH, POLR1E, POLR2I, POLR2L, POLRMT, PPCDC, PPIE, PPP2R1A, PPP2R2D, PPP2R5C, PPP3CA, PRDM5, PREPL, PRICKLE1, PRKAB2, PRKCE, PRKCH, PRMT2, PRMT6, PROCA1, PROSER3, PRPF18, PRPF38A, PRR12, PRRC1, PRRC2A, PRSS16, PRSS22, PRXL2B, PSEN1, PSMA4, PSMB9, PSMD13, PSMD2, PSMD5, PSMD9, PSTPIP1, PTCH1, PTGDR, PTK2B, PTPA, PTPN7, PTPRN, PTRHD1, PUS3, PYGB, QKI, QNG1, RAB11FIP5, RAB36, RAB3IL1, RAB40C, RAB43, RABAC1, RABEP1, RABGGTA, RAD18, RAD51C, RALGPS1, RAMAC, RAP2A, RAPGEF2, RARA, RBBP4, RBL1, RBL2, RBM28, RBMXL1, RBP7, RERE, REX1BD, RFC1, RFX7, RGMB, RGS18, RGS3, RHBDL1, RHOBTB1, RHOT1, RIBC2, RILPL1, RIOK3, RIOX1, RMDN3, RNF182, RNF2, RNF215, RNF24, RPL22L1, RPL9, RPP25L, RPRD2, RPS13, RPS18, RPS6KC1, RPTOR, RRM2B, RSAD1, RTEL1, RTF1, RTN3, RWDD3, SCAMP3, SCAMP4, SDCCAG8, SEC14L2, SEH1L, SELENOI, SELENOM, SEMA3C, SEMA4A, SEMA4D, SENP6, SENP7, SEPTIN4, SERGEF, SERPING1, SETD9, SF3A3, SFXN3, SGCA, SH2D3C, SH3BP5L, SIK1, SIPA1L1, SIRPD, SIRT1, SIRT2, SIVA1, SKAP1, SKIC2, SKOR1, SLC14A1, SLC15A3, SLC1A7, SLC20A2, SLC23A3, SLC25A11, SLC25A13, SLC25A26, SLC25A37, SLC26A1, SLC26A6, SLC35B4, SLC35D1, SLC35E2B, SLC35F5, SLC35F6, SLC35G5, SLC39A11, SLC39A13, SLC39A6, SLC41A3, SLC44A4, SLC49A3, SLC4A8, SLC6A13, SLC75A1, SLFN11, SLU7, SMARCA4, SMARCAL1, SMARCD1, SMDT1, SMG5, SMG8, SMIM19, SMIM20, SNPH, SNRPB2, SNUPN, SNX1, SNX21, SNX33, SOAT2, SOCS5, SOWAHC, SP1, SPAG1, SPART, SPHK1, SPMIP3, SPOUT1, SPPL3, SPRYD4, SQSTM1, SRPK2, SRSF10, SRXN1, SSBP4, SSR3, SSU72, ST3GAL4, ST6GALNAC4, STMN3, STOML1, STOX1, STPG1, STPG4, STRIP1, STT3B, STUB1, STXBP4, SULT1A1, SUMO1, SUPT3H, SVBP, SVIP, TACC3, TACSTD2, TAFA2, TAGLN2, TAPBP, TAS2R5, TBC1D4, TCAF2, TCF12, TCF20, TEAD3, TECPR1, TEF, TERF1, TEX10, TEX30, TFDP2, TFPI, THBS1, THBS4, THOC5, TIGAR, TIPIN, TM4SF19, TMED4, TMEM106B, TMEM120A, TMEM121, TMEM141, TMEM163, TMEM167B, TMEM255B, TMEM272, TMEM79, TMEM86B, TMEM87B, TMTC1, TMX2, TNFRSF10A, TNFSF12, TNK2, TNNI3K, TNS1, TOMM40L, TOMM6, TP53INP2, TPP2, TPSD1, TRAF3IP3, TRAK1, TRAP1, TRAPPC12, TRIM10, TRIM16, TRIM28, TRIM47, TRMT1L, TRMT6, TRMT61A, TSHZ3, TSLIG1, TSPAN4, TSPO, TSSK6, TTC12, TTC16, TTC22, TTC24, TTC3, TTC39C, TTC7B, TTLL12, TTLL4, TUBA1A, TUBGCP4, TXNDC15, TXNDC17, TXNDC5, TYMP, TYW1, TYW3, UACA, UBA52, UBE2E3, UBE2I, UBE2J1, UBE2Z, UBXN2B, UBXN7, UFL1, ULK3, UPK1A, UROS, USP15, USP35, USP37, USP49, USP6, UTP25, UVSSA, VAMP2, VCP, VDAC2, VEZT, VIL1, VKORC1, VKORC1L1, VPS13C, VRK3, VWA8, WAC, WASHC2A, WDR19, WDR24, WDR25, WDR33, WDR81, WDR91, WFDC3, WFIKKN1, WNT4, WWOX, XRCC3, XRCC6, XXYLT1, YEATS4, YJEFN3, YWHAZ, ZBTB12, ZBTB20, ZBTB22, ZBTB38, ZCCHC14, ZCCHC4, ZDHHC1, ZDHHC2, ZDHHC5, ZDHHC6, ZFP1, ZFP57, ZFP62, ZHX2, ZKSCAN3, ZKSCAN4, ZKSCAN5, ZNF101, ZNF107, ZNF135, ZNF138, ZNF142, ZNF283, ZNF316, ZNF391, ZNF410, ZNF438, ZNF467, ZNF514, ZNF555, ZNF566, ZNF589, ZNF592, ZNF605, ZNF623, ZNF652, ZNF664, ZNF763, ZNF816, ZNF84, ZNF875, ZNF879, ZNHIT3, ZNRF1, ZSCAN21, ZSCAN29, ZSCAN9, ZYG11B, ZYX

Column: 10238_2025_1985_MOESM1_ESM.xlsx-Table_S35-Unnamed_1
Genes (1064): A3GALT2, ABCC1, ABCC5, ABCF3, ABITRAM, ABT1, ACOT1, ACOT7, ACP2, ACP3, ACTR1A, ACTR1B, ACTR8, ADAM12, ADAMTS1, ADCY3, ADD1, ADGRA2, ADGRA3, ADGRB1, ADGRL1, ADK, ADPGK, AFF3, AGER, AGTPBP1, AKAP10, AKR1C1, AKR1C2, ALDH9A1, ALG12, ALG8, ALKBH5, ALOX15B, ALOX5AP, AMH, ANAPC15, ANAPC4, ANGEL2, ANKRA2, ANKRD24, ANKRD42, ANKRD44, ANKRD54, ANPEP, AP1M1, AP3M1, AP4E1, APEH, ARFGAP3, ARHGAP12, ARHGAP26, ARHGAP31, ARHGEF18, ARHGEF19, ARL5B, ARMC2, ARPC3, ARRDC5, ASCC1, ASF1A, ASL, ATF6, ATF6B, ATG12, ATG13, ATL3, ATP10A, ATP5MC1, ATP5MJ, ATP6V0A1, ATP6V0A2, ATP6V0D1, ATP6V1E2, AUTS2, AXIN2, B4GALNT4, B4GALT4, BACE1, BAG4, BAG5, BAG6, BAIAP2, BAIAP2L1, BAIAP3, BCAS4, BCKDHB, BCL7A, BCL7B, BCR, BECN1, BIRC3, BLK, BMAL1, BMPR2, BOLA1, BRI3, BRK1, BTBD6, BTN2A2, BTN3A2, BUD23, BYSL, C16orf86, C19orf33, C1QBP, C1QL3, C1orf226, C1orf50, C1orf74, C2CD2, C2orf92, C5, C8orf76, CABLES1, CABLES2, CACNA1H, CAMKK2, CAMKMT, CAPN1, CAPN8, CAPNS1, CARM1, CASP7, CATSPER2, CBS, CBX1, CC2D1B, CCDC157, CCDC167, CCDC61, CCDC82, CCDC9, CCDC92, CCHCR1, CCNA1, CCNT1, CD151, CDC14A, CDC25B, CDC42BPA, CDC42BPB, CDC42EP1, CDIN1, CDK11B, CDK2AP1, CEACAM19, CEBPA, CELA1, CENPO, CENPV, CENPW, CEP15, CEP170, CEP192, CEP43, CEP57, CEP78, CFAP251, CFAP44, CGREF1, CHD1L, CHD3, CHFR, CHMP4A, CHP1, CHRAC1, CIAO3, CIMAP1B, CKAP2, CKB, CLCN7, CLEC18C, CLPB, CMTM3, CNGA4, CNOT9, CNPY4, CNTROB, COCH, COG4, COG8, COL5A3, COMTD1, COQ8A, CORO2A, COX6B1, COX6B2, COX7A2L, CPLX3, CPVL, CRAT, CRB2, CRCP, CRELD1, CRIP2, CRLF3, CRLS1, CRYGS, CRYZ, CSDC2, CSE1L, CSK, CTC1, CTDNEP1, CTSA, CTSW, CUL9, CUTA, CWC22, CWF19L2, CXXC5, CYB5B, CYB5R1, CYFIP2, CYP21A2, CYP26B1, CYP27A1, CYP2D6, CYTH4, D2HGDH, DAGLA, DARS1, DAXX, DCAF16, DCLK2, DCLRE1C, DCP1A, DCPS, DCXR, DDAH2, DDIAS, DDR1, DDX17, DDX19B, DDX20, DDX31, DDX39B, DDX42, DDX6, DDX60L, DEDD2, DEGS2, DENND1B, DEPDC7, DESI1, DGKA, DGKZ, DHDDS, DHRS11, DHRS12, DHRS4L2, DHX32, DHX34, DHX58, DIRAS1, DISP3, DNAAF11, DNAI7, DNAJC15, DNAJC27, DNAJC4, DNTTIP1, DOCK9, DOK4, DOK6, DOK7, DPY19L3, DPYSL4, DTNB, DVL3, DXO, DYNLT2B, DYRK4, ECH1, ECHDC3, EDC4, EDEM2, EED, EFCAB14, EIF2B1, EIF6, EIPR1, ELK4, ELL, ELMOD3, ELOA, ELOVL4, ELP2, ELP5, EMB, EMID1, EMILIN1, ENDOG, ENTPD6, ENY2, EPHA1, EPHB4, EPHX4, EPS8L2, EPSTI1, ERAL1, ERAP1, ERI2, ERMARD, ERN1, ETFDH, EVI2A, EXO5, EXOSC3, EXOSC6, EZH1, FADD, FADS3, FAHD2B, FAM110C, FAM149B1, FAM161B, FAM167A, FAM174C, FAM209A, FAM216A, FAM228B, FAXDC2, FBXO10, FBXO2, FCGR2C, FFAR2, FFAR4, FGD4, FHIP1A, FHL3, FIBP, FLNB, FNBP1, FNDC9, FNIP2, FOLR3, FOXD4L1, FOXN3, FOXQ1, FPGT, FSD1L, FTSJ3, FXYD5, GAB2, GABBR1, GAK, GALC, GALNT1, GANAB, GATC, GBA1, GCDH, GCH1, GCM1, GDF15, GET1, GGA3, GGNBP2, GGT7, GLB1L, GLYCTK, GMCL1, GMEB2, GNA12, GOLGA3, GOLGA8B, GP6, GPD2, GPN3, GPR65, GPR83, GPX7, GRB14, GRINA, GSAP, GSDMB, GTF2A1, GTF2IRD2, GUCY2C, GUF1, GUSB, H2BC11, H2BC12, H2BC5, H3-5, HABP4, HAGHL, HAUS8, HAVCR1, HAVCR2, HCLS1, HEATR3, HEG1, HEY1, HHLA2, HIKESHI, HIP1, HLA-A, HLA-B, HLA-DQA1, HLA-DQA2, HLA-DQB1, HLA-DQB2, HLA-DRB1, HLA-F, HMGCL, HMGN1, HOOK1, HOOK2, HOXB2, HOXB3, HOXB4, HOXB7, HPCAL4, HPD, HS6ST1, HSPB9, HTR6, HTT, HYAL3, ID1, IDUA, IFI27L2, IFITM1, IFT52, IFT88, IGFLR1, IKZF3, IL11RA, IL12RB1, IL18R1, ILRUN, IMMP2L, IMPG2, INCA1, INO80C, INTS15, INTS7, INVS, IP6K2, IPO8, IQCB1, IQCN, ITGA6, ITIH4, ITLN2, ITPKA, ITPKB, ITPR2, ITPR3, IVNS1ABP, IWS1, JMY, KANSL2, KAT2B, KBTBD11, KBTBD2, KBTBD3, KCNAB3, KCNB1, KCNG2, KCNMB4, KCTD15, KCTD21, KDM4B, KHK, KHNYN, KIAA0753, KIAA0825, KIF16B, KLC2, KLF9, KLHL35, KLRC1, KMT2B, KNSTRN, KPNA1, KRABD3, KRT79, LACTB2, LAMC1, LAMTOR1, LARS1, LCA5L, LCE5A, LGALS2, LHPP, LIMD2, LIN37, LIN7A, LIX1L, LMF2, LNX2, LPCAT2, LPIN2, LPL, LRPPRC, LRRC25, LRRC37A2, LRRC45, LRRC56, LSM14A, LSM7, LSMEM1, LTBP3, LYPLA2, LYPLAL1, MAFF, MAN1A1, MAN2B1, MAN2C1, MAPK3, MAPKAP1, MAU2, MAX, MCM6, MCM9, MEAF6, MECR, MED21, MEI1, MERTK, METRN, METTL26, METTL4, METTL6, MFNG, MIA2, MICAL1, MICALL2, MLLT10, MMEL1, MMP24, MOG, MPI, MRPL15, MRPL21, MRPL42, MRPL50, MRPS7, MSH5, MSL1, MSRA, MTFP1, MTIF3, MTMR4, MTMR7, MTRFR, MUSTN1, MVP, MYCL, MYL5, MYL6, MYLK4, MYO19, MYO1D, MYO1G, MYO9B, MYOM1, NAA30, NAGA, NAPB, NAPRT, NAXE, NBL1, NCOA1, NCOA3, NDE1, NDST1, NDST2, NDUFC2, NDUFS2, NEBL, NELFE, NEU3, NFATC3, NFE2L1, NIFK, NKD1, NMB, NOL8, NOL9, NOP53, NOTCH4, NPLOC4, NR2F6, NRBP2, NRDE2, NRF1, NSMAF, NSUN7, NTN5, NUCB2, NUDT7, NUP107, NUP214, NUP85, NUP88, NUPR2, NUTM2B, NUTM2E, NVL, OAS1, OAS3, OLFM4, OMA1, ORC3, ORMDL3, OSBPL8, OSTF1, PACS1, PACSIN2, PAM16, PAQR6, PARL, PARP10, PARP8, PATL2, PCED1A, PCGF5, PCMTD1, PCYOX1L, PDCD5, PDE6D, PDF, PDPR, PDS5A, PDXDC1, PEMT, PER1, PFN2, PGAP3, PHACTR4, PHF19, PICALM, PICK1, PIDD1, PIERCE2, PIEZO1, PIGB, PIGN, PIGP, PIGQ, PIK3C3, PIP5K1C, PIP5KL1, PITHD1, PKD1L3, PKD2, PKP2, PLA2G15, PLA2G6, PLAAT3, PLB1, PLCL1, PLEKHA1, PLEKHA2, PLEKHA6, PLEKHD1, PLEKHF2, PLEKHG5, PLEKHH2, PLEKHM1, PLPBP, PLPPR2, PLXDC1, PLXNA1, PML, PMM1, PNMA8A, PNMA8B, PNMT, PNPLA2, PNPO, POC5, POLH, POLR1E, POLR2I, POLR2L, POLRMT, PPCDC, PPIE, PPP2R1A, PPP2R2D, PPP2R5C, PPP3CA, PRDM5, PREPL, PRICKLE1, PRKAB2, PRKCE, PRKCH, PRMT2, PRMT6, PROCA1, PROSER3, PRPF18, PRPF38A, PRR12, PRRC1, PRRC2A, PRSS16, PRSS22, PRXL2B, PSEN1, PSMA4, PSMB9, PSMD13, PSMD2, PSMD5, PSMD9, PSTPIP1, PTCH1, PTGDR, PTK2B, PTPA, PTPN7, PTPRN, PTRHD1, PUS3, PYGB, QKI, QNG1, RAB11FIP5, RAB36, RAB3IL1, RAB40C, RAB43, RABAC1, RABEP1, RABGGTA, RAD18, RAD51C, RALGPS1, RAMAC, RAP2A, RAPGEF2, RARA, RBBP4, RBL1, RBL2, RBM28, RBMXL1, RBP7, RERE, REX1BD, RFC1, RFX7, RGMB, RGS18, RGS3, RHBDL1, RHOBTB1, RHOT1, RIBC2, RILPL1, RIOK3, RIOX1, RMDN3, RNF182, RNF2, RNF215, RNF24, RPL22L1, RPL9, RPP25L, RPRD2, RPS13, RPS18, RPS6KC1, RPTOR, RRM2B, RSAD1, RTEL1, RTF1, RTN3, RWDD3, SCAMP3, SCAMP4, SDCCAG8, SEC14L2, SEH1L, SELENOI, SELENOM, SEMA3C, SEMA4A, SEMA4D, SENP6, SENP7, SEPTIN4, SERGEF, SERPING1, SETD9, SF3A3, SFXN3, SGCA, SH2D3C, SH3BP5L, SIGLEC5, SIK1, SIPA1L1, SIRPD, SIRT1, SIRT2, SIVA1, SKAP1, SKIC2, SKOR1, SLC14A1, SLC15A3, SLC1A7, SLC20A2, SLC23A3, SLC25A11, SLC25A13, SLC25A26, SLC25A37, SLC26A1, SLC26A6, SLC35B4, SLC35D1, SLC35E2B, SLC35F5, SLC35F6, SLC35G5, SLC39A11, SLC39A13, SLC39A6, SLC41A3, SLC44A4, SLC49A3, SLC4A8, SLC6A13, SLC75A1, SLFN11, SLU7, SMARCA4, SMARCAL1, SMARCD1, SMDT1, SMG5, SMG8, SMIM19, SMIM20, SNPH, SNRPB2, SNUPN, SNX1, SNX21, SNX33, SOAT2, SOCS5, SOWAHC, SP1, SPAG1, SPART, SPHK1, SPMIP3, SPOUT1, SPPL3, SPRYD4, SQSTM1, SRPK2, SRSF10, SRXN1, SSBP4, SSR3, SSU72, ST3GAL4, ST6GALNAC4, STMN3, STOML1, STOX1, STPG1, STPG4, STRIP1, STT3B, STUB1, STXBP4, SULT1A1, SUMO1, SUPT3H, SVBP, SVIP, TACC3, TACSTD2, TAFA2, TAGLN2, TAPBP, TAS2R5, TBC1D4, TCAF2, TCF12, TCF20, TEAD3, TECPR1, TEF, TERF1, TEX10, TEX30, TFDP2, TFPI, THBS1, THBS4, THOC5, TIGAR, TIPIN, TM4SF19, TMED4, TMEM106B, TMEM120A, TMEM121, TMEM141, TMEM163, TMEM167B, TMEM255B, TMEM272, TMEM79, TMEM86B, TMEM87B, TMTC1, TMX2, TNFRSF10A, TNFSF12, TNK2, TNNI3K, TNS1, TOMM40L, TOMM6, TP53INP2, TPP2, TPSD1, TRAF3IP3, TRAK1, TRAP1, TRAPPC12, TRIM10, TRIM16, TRIM28, TRIM47, TRMT1L, TRMT6, TRMT61A, TSHZ3, TSLIG1, TSPAN4, TSPO, TSSK6, TTC12, TTC16, TTC22, TTC24, TTC3, TTC39C, TTC7B, TTLL12, TTLL4, TUBA1A, TUBGCP4, TXNDC15, TXNDC17, TXNDC5, TYMP, TYW1, TYW3, UACA, UBA52, UBE2E3, UBE2I, UBE2J1, UBE2Z, UBXN2B, UBXN7, UFL1, ULK3, UPK1A, UROS, USP15, USP35, USP37, USP49, USP6, UTP25, UVSSA, VAMP2, VCP, VDAC2, VEZT, VIL1, VKORC1, VKORC1L1, VPS13C, VRK3, VWA8, WAC, WASHC2A, WDR19, WDR24, WDR25, WDR33, WDR81, WDR91, WFDC3, WFIKKN1, WNT4, WWOX, XRCC3, XRCC6, XXYLT1, YEATS4, YJEFN3, YWHAZ, ZBTB12, ZBTB20, ZBTB22, ZBTB38, ZCCHC14, ZCCHC4, ZDHHC1, ZDHHC2, ZDHHC5, ZDHHC6, ZFP1, ZFP57, ZFP62, ZHX2, ZKSCAN3, ZKSCAN4, ZKSCAN5, ZNF101, ZNF107, ZNF117, ZNF135, ZNF138, ZNF142, ZNF283, ZNF316, ZNF391, ZNF410, ZNF438, ZNF467, ZNF514, ZNF555, ZNF566, ZNF589, ZNF592, ZNF605, ZNF623, ZNF652, ZNF664, ZNF763, ZNF816, ZNF84, ZNF875, ZNF879, ZNHIT3, ZNRF1, ZSCAN21, ZSCAN29, ZSCAN9, ZYG11B, ZYX
